Source: Rummagene, which extracts columns of genes from supplementary tables. Genes are given as human symbols even where the study used another organism, and not in the table's order.

Genes (15): CXCL11, CCR7, CCL22, IL10, CCL2, CXCL12, CXCL10, CXCR3, CCL5, VEGFA, CCL11, CCL4, SELL, CXCL9, CCL3
Column: DataSheet_1.xlsx-file_S2-Chemokine_regulating_the_recruitment_of_T_lymphocytes
Caption: expression of immune checkpoints including PD1, PDL1, PDL2, TIM3, and CTLA4 (Figure 4C and **Supplementary File 3**)  Multiple linear regression model for explaining the expression of immune checkpoints  Click here for additional data file

Genes (16): CCR7, CCL2, CXCL12, CCL4, CCL5, CXCR3, SELL, VEGFA, CCL22, CCL3, CXCL10, IL10, CXCL11, CXCL9, CCL11, FASLG
Column: DataSheet_1.xlsx-file_S2-Unnamed_1

Paper: PMC8461254
